Paper: PMC7608103
Gene lists read by software from the paper's tables and supplementary files (Rummagene). Names were converted to human gene symbols, whatever the organism studied; row order is not kept.

Column: 41422_2020_333_MOESM19_ESM.xlsx-ST14-Table_S14_Noncoding_hotspot_statistics
Caption: previously reported in multiple human cancer types31 (Fig. 4c upper panel; Supplementary information, Table **S14**)  Supplementary information, Table S14
Genes (10): ATAD3B, CCL5, KCNJ12, LRIG2, NLRP2, NUDT4, RBL1, SLC35E2B, UBE2U, WDR74

Column: 41422_2020_333_MOESM16_ESM.xlsx-ST11-Table_S11_Comparison_of_identified_SMG_with_other_cohort_study
Caption: novel SMGs including KRT5, CDH10, LILRB3, YEATS2 and CASP8 in ESCC (Supplementary information, Table **S11**)  Supplementary information, Table S11
Genes (29): ADAM29, AJUBA, CASP8, CDH10, CDKN2A, CREBBP, CUL2, EP300, FAM135B, FAT1, FAT2, FBXW7, KDM6A, KMT2C, KMT2D, KRT5, LILRB3, NFE2L2, NOTCH1, NOTCH3, PIK3CA, PTCH1, PTEN, RB1, RBPJ, TGFBR2, TP53, YEATS2, ZNF750

Column: 41422_2020_333_MOESM11_ESM.xlsx-ST6-Tabe_S6_Sanger_sequencing_validation_of_mutations_located_in_the_coding_region_detected_by_whole-genome_sequencing_in_ESCC
Caption: and 69/74 (93.2%) selected noncoding mutations were confirmed by Sanger sequencing (Supplementary information, Tables **S6**)  Supplementary information, Table S6
Genes (78): ADRA1A, ANGPT1, APOB, BOP1, BSND, CCKBR, CD300LF, CD74, CHST1, CNKSR2, CUL9, CYP3A43, DET1, DNAH17, ELMOD3, FAM135A, FBXW7, FCRL5, FMN2, FOXK2, FOXP4, GAK, GBP6, GRIK2, HCN1, HECTD1, HGF, IL21, INTU, ITGA4, ITGAE, ITIH3, KCNJ14, KRTAP13-3, LHCGR, LTK, MARK3, METTL3, MME, NFIX, NPAS1, NR2E1, NRXN3, OR14I1, OR7C1, PALM3, PAPPA2, PCDHGA7, PDE4B, PEAK3, PELO, PKP3, PLCH1, PRKG2, PRL, PTPRR, RBM44, RELN, RFFL, RPTOR, SAMSN1, SIN3B, SLC17A9, SLC1A2, SLC22A24, SLC25A18, SMIM17, SPHKAP, STK11, TCEA1, TGFBRAP1, THSD7A, TP53, TRPC4, TTN, UNC119, ZBTB38, ZNF425

Column: 41422_2020_333_MOESM17_ESM.xlsx-Sheet1-Unnamed_1
Caption: as an internal control and 95.5% were confirmed by quantitative PCR (Supplementary information, Table **S12**)  Supplementary information, Table S12
Genes (6): CCND1, CNTN5, CTTN, MYEOV, PGR, TRPC6

Column: 41422_2020_333_MOESM14_ESM.xlsx-ST9-Table_S9_SMG_s_expression_level_in_other_6_ESCC_cohorts
Caption: of these 22 genes had moderate to high expression in ESCC (Supplementary information, Table **S9**)  Supplementary information, Table S9
Genes (22): AJUBA, CASP8, CDH10, CDKN2A, CREBBP, EP300, FAT1, FAT2, FBXW7, KDM6A, KMT2C, KMT2D, KRT5, LILRB3, NFE2L2, NOTCH1, PIK3CA, RB1, TGFBR2, TP53, YEATS2, ZNF750

Column: 41422_2020_333_MOESM20_ESM.xlsx-ST15-Unnamed_11
Caption: frequently mutated than expected (FDR < 0.05, Fig. 4c lower panel; Supplementary information, Table **S15**)  Supplementary information, Table S15
Genes (568): ABCB1, ABCC9, ACSS3, ACTRT3, ADAM18, ADAM2, ADAM22, ADCY2, ADGB, ADGRB3, ADGRD1, AGTR1, ALOXE3, AMPH, ANG, ANKS1B, ANO1, ASB17, ASB5, ASTN1, ATF7IP, ATP11C, ATPAF1, BAIAP2L1, BCL6, BICD1, BNC2, BORCS6, BRINP2, BRINP3, C1orf21, C6, C8orf34, CA1, CA10, CACNB2, CALB1, CBLB, CCAR1, CCDC102B, CCDC178, CCDC50, CCND1, CD1E, CDH11, CDH12, CDH18, CDH19, CDH2, CDH26, CDH7, CDH9, CDK11A, CDK11B, CDK14, CDK2AP2, CENPA, CEP126, CFAP418, CFAP44, CFAP47, CFDP1, CHRM3, CLEC4E, CLRN1, CLVS1, CLVS2, CNBD1, CNTN4, CNTNAP2, CNTNAP5, COL11A1, COL6A5, COX7B2, CPB1, CPNE4, CPNE6, CPOX, CPQ, CRB1, CRISP1, CRISP2, CSMD3, CSN3, CTNNA2, CTNND2, CTSL, CTSO, CTTN, CUBN, CYLC1, CYP2C9, DACT2, DAPK1, DCAF4L2, DCC, DCLK1, DCN, DDI1, DEFB110, DEFB116, DEFB123, DGKB, DISP1, DLC1, DLG2, DMD, DNAAF10, DNAJB6, DNAJC2, DOCK5, DPP10, DPPA2, DPPA4, DSP, DTNA, DUSP22, E4F1, EBAG9, EDAR, EHD2, EIF4G3, ELAVL2, ELAVL4, EMC2, EPB41L3, EPHA6, EPHA7, ERICH3, ESRRG, ETV1, EYA1, EYS, FAM135B, FAM227B, FBXL7, FCMR, FGF12, FH, FLRT2, FMN2, FNDC3B, FSIP2, FTCD, FUS, FUT9, FXR1, G2E3, GABRA5, GABRB3, GABRG1, GABRG2, GADD45B, GALNT13, GALNT17, GALNT3, GALNTL6, GGA2, GGT6, GHSR, GNB4, GNG11, GNGT1, GPCPD1, GPM6A, GPR141, GPR158, GPR65, GPRIN2, GREB1L, GRIN2B, GRM3, GRM7, GSTA4, GTF2A1L, GTPBP10, H1-4, H1-5, H2AC11, H2AC13, H2BC12, H2BC4, H2BC5, H3C4, H4C11, H4C3, H4C8, HCN1, HHLA1, HMGN4, HNRNPR, HOXA13, HTR1B, HTR3D, IAPP, IFI44L, IFT22, IGF1, ITM2A, ITPKC, ITPRID1, JUNB, KAT14, KCNAB1, KCNJ12, KCNJ3, KCNK2, KCNMB2, KCNQ3, KCNV1, KHDRBS2, KHDRBS3, KLHL1, KLHL24, KRT5, KRTAP13-1, KRTAP19-7, KRTAP20-2, KRTAP4-2, KRTAP9-2, KRTAP9-9, LEPR, LILRB4, LOC124900286, LPP, LRFN5, LRIG2, LRP1B, LRRC41, LRRC4C, LRRC53, LRRIQ4, LRRTM1, LRRTM4, LSAMP, LTO1, LUZP2, MACC1, MACROD2, MAD2L1BP, MAGEB18, MAGEC3, MAGEL2, MALRD1, MAP3K13, MAPK3, MCF2, MDGA2, MECOM, MEX3A, MFSD1, MGAT4C, MIA2, MIOS, MLF1, MME, MNDA, MORC1, MPPED2, MRGPRD, MROH2B, MRPS33, MS4A3, MSR1, MTMR12, MTR, MUC12, MYADM, MYEOV, MYNN, MYO16, MYRFL, NAALADL2, NAV3, NCAM2, NDUFAF1, NDUFV2, NEGR1, NELL2, NETO1, NEUROD6, NKX2-8, NLGN1, NLRP12, NME8, NMI, NOS1AP, NPSR1, NPY5R, NQO1, NR1I2, NRG3, NRXN1, NRXN3, NUDT11, NUDT19, NXPE1, OLFM3, OR10AG1, OR10G7, OR10J5, OR11L1, OR13G1, OR14C36, OR14I1, OR14K1, OR1N2, OR2A5, OR2AE1, OR2G6, OR2L13, OR2L2, OR2L5, OR2M4, OR2T12, OR2T4, OR2T8, OR2V1, OR4A16, OR4K1, OR4K13, OR4K2, OR51L1, OR5AP2, OR5AR1, OR5AS1, OR5D14, OR5D18, OR5H15, OR5L2, OR5M10, OR5W2, OR6F1, OR6N1, OR6Y1, OR8H1, OR8K5, OR9A4, OSBPL2, OTOL1, OXR1, PABPC5, PAF1, PAGE3, PALS1, PCBP1, PCDH10, PCDH9, PCDHAC1, PCDHB5, PCDHGB1, PCLO, PDE3A, PDHA2, PDK4, PDZRN4, PEG3, PET117, PEX5L, PHACTR3, PI15, PKHD1L1, PKIB, PKP2, PLA1A, PLAU, PLCB4, PLD5, POM121L12, PON1, PON2, POU3F4, POU6F2, PPDPFL, PPFIA1, PPFIA2, PPM1L, PPP1R17, PPP1R9A, PPP6R3, PRAME, PRDM8, PRKCI, PRKG2, PRLH, PRR16, PRR23B, PRR32, PSMC2, PTDSS1, PTF1A, PTGES2, PTGFR, PTPRD, QTRT2, RAD21, RAD51C, RALYL, RBFOX1, RBL1, RBP2, RCC1, RDH5, REG1A, REG1B, REG3A, REG3G, RGS18, RGS7, RIMS1, RIMS2, RNASE4, RNF121, RNPC3, RPL10L, RPS29, RRM2B, RSPO2, RSRC1, RTRAF, RUNX1T1, RUVBL1, SAMD3, SAP30, SCGB1C1, SDC2, SELP, SEMA3A, SEMA3D, SEMA3E, SENP2, SENP5, SENP6, SERPINI2, SFRP4, SGCD, SGCZ, SH3GL2, SH3GL3, SHANK2, SHMT1, SI, SLC13A1, SLC16A7, SLC28A3, SLC30A8, SLC39A12, SLC51A, SLC5A9, SLC8A1, SLCO1A2, SLCO1B3, SLCO1B3-SLCO1B7, SLITRK2, SLITRK3, SLITRK5, SNRPN, SNTB1, SNTG1, SORCS1, SOX5, SPACA3, SPAG17, SPART, SPEF2, SPINK5, SPRR2B, SPTLC3, ST6GAL1, STEAP4, STMN2, SYBU, SYCP2, SYNE1, SYT1, TAC1, TAS2R1, TAS2R50, TBC1D13, TBC1D30, TBX20, TBX22, TECRL, TENT5D, TGS1, THSD7A, TLE3, TMC1, TMEM132C, TMEM14C, TMEM202, TNFSF10, TNIK, TPCN2, TPO, TPRX1, TRAM1L1, TRAT1, TRDN, TRIM37, TRIM41, TRIM42, TRIM58, TRIQK, TRMT10C, TRPC1, TRPS1, TRPV2, TTC14, TTC6, TTR, UBE2L3, UBXN1, UGT3A1, UMOD, UNC13B, UNC13C, UNC5C, UNC5D, UNC93A, URAD, UTS2B, VCPIP1, VEPH1, VN1R4, VPS13B, VPS50, VSIG10, WBP4, WDR17, WDR49, WDR74, XIRP2, ZBBX, ZBTB20, ZBTB38, ZC3H11A, ZEB2, ZFHX4, ZFP69, ZFPM2, ZIC1, ZIC4, ZNF148, ZNF257, ZNF329, ZNF385B, ZNF429, ZNF43, ZNF451, ZNF492, ZNF493, ZNF536, ZNF551, ZNF567, ZNF667, ZNF671, ZNF679, ZNF682, ZNF695, ZNF777, ZNF804B, ZNF83, ZNF844, ZNF91, ZRANB3, ZSCAN5B, ZSCAN5C

Column: 41422_2020_333_MOESM20_ESM.xlsx-ST15-Unnamed_12
Caption: frequently mutated than expected (FDR < 0.05, Fig. 4c lower panel; Supplementary information, Table **S15**)  Supplementary information, Table S15
Genes (590): ABCB1, ABCC9, ACSS3, ACTRT3, ADAM18, ADAM2, ADAM22, ADCY2, ADGB, ADGRB3, ADGRD1, AGTR1, ALOXE3, AMPH, ANG, ANKS1B, ANO1, ASB17, ASB5, ASTN1, ATF7IP, ATP11C, ATPAF1, BAIAP2L1, BCL6, BICD1, BNC2, BORCS6, BRINP2, BRINP3, C1orf21, C6, C8orf34, CA1, CA10, CACNB2, CALB1, CBLB, CCAR1, CCDC102B, CCDC178, CCDC39, CCDC50, CCND1, CD1E, CDH11, CDH12, CDH18, CDH19, CDH2, CDH26, CDH7, CDH9, CDK11A, CDK11B, CDK14, CDK2AP2, CENPA, CEP126, CFAP418, CFAP44, CFAP47, CFDP1, CHRM3, CLEC4E, CLRN1, CLVS1, CLVS2, CNBD1, CNTN4, CNTNAP2, CNTNAP5, COL11A1, COL6A5, COX7B2, CPB1, CPNE4, CPNE6, CPOX, CPQ, CRB1, CRISP1, CRISP2, CSMD3, CSN3, CTNNA2, CTNND2, CTSL, CTSO, CTTN, CUBN, CYLC1, CYP2C9, DACT2, DAPK1, DCAF4L2, DCC, DCLK1, DCN, DDI1, DEFB110, DEFB116, DEFB123, DGKB, DISP1, DLC1, DLG2, DMD, DNAAF10, DNAJB6, DNAJC2, DOCK5, DPP10, DPPA2, DPPA4, DSP, DTNA, DUSP22, E4F1, EBAG9, EDAR, EHD2, EIF4G3, ELAVL2, ELAVL4, EMC2, EPB41L3, EPHA6, EPHA7, ERICH3, ESRRG, ETV1, EYA1, EYS, FAM135B, FAM227B, FBXL7, FCMR, FGF12, FH, FLRT2, FMN2, FNDC3B, FSIP2, FTCD, FUS, FUT9, FXR1, G2E3, GABRA5, GABRB3, GABRG1, GABRG2, GADD45B, GALNT13, GALNT17, GALNT3, GALNTL6, GGA2, GGT6, GHSR, GNB4, GNG11, GNGT1, GPCPD1, GPM6A, GPR141, GPR158, GPR65, GPRIN2, GREB1L, GRIN2B, GRM3, GRM7, GSTA4, GTF2A1L, GTPBP10, H1-4, H1-5, H2AC11, H2AC13, H2AC14, H2AC17, H2AC4, H2AC8, H2BC12, H2BC14, H2BC3, H2BC5, H2BC9, H3C11, H3C2, H3C3, H3C4, H4C11, H4C12, H4C13, H4C3, H4C8, HCN1, HHLA1, HMGN4, HNRNPR, HOXA13, HTR1B, HTR3D, IAPP, IFI44L, IFT22, IGF1, IQCJ-SCHIP1, ITM2A, ITPKC, ITPRID1, JUNB, KCNAB1, KCNJ12, KCNJ3, KCNK2, KCNMB2, KCNQ3, KCNV1, KHDRBS2, KHDRBS3, KLHL1, KLHL24, KRT5, KRTAP13-1, KRTAP19-7, KRTAP20-2, KRTAP4-2, KRTAP9-2, KRTAP9-9, LEPR, LILRB4, LPP, LRFN5, LRIG2, LRP1B, LRRC41, LRRC4C, LRRC53, LRRIQ4, LRRTM1, LRRTM4, LSAMP, LTO1, LUZP2, MACC1, MACROD2, MAD2L1BP, MAGEB18, MAGEC3, MAGEL2, MALRD1, MAP3K13, MAPK3, MCF2, MDGA2, MECOM, MEX3A, MFSD1, MGAT4C, MIA2, MIOS, MLF1, MME, MNDA, MORC1, MPPED2, MRGPRD, MROH2B, MRPS33, MS4A3, MSR1, MTMR12, MTR, MUC12, MYADM, MYEOV, MYNN, MYO16, MYRFL, NAALADL2, NAV3, NCAM2, NDUFAF1, NDUFV2, NEGR1, NELL2, NETO1, NEUROD6, NKX2-8, NLGN1, NLRP12, NME8, NMI, NOS1AP, NPBWR1, NPSR1, NPY5R, NQO1, NR1I2, NRG3, NRXN1, NRXN3, NUDT11, NUDT19, NXPE1, OC90, OLFM3, OOSP1, OR10AG1, OR10G7, OR10J5, OR11L1, OR13G1, OR14C36, OR14I1, OR14K1, OR1N2, OR2A5, OR2AE1, OR2G6, OR2L13, OR2L2, OR2L5, OR2M4, OR2T12, OR2T4, OR2T8, OR2V1, OR4A16, OR4C16, OR4K1, OR4K13, OR4K2, OR51F1, OR51G1, OR51L1, OR5AP2, OR5AR1, OR5AS1, OR5D13, OR5D14, OR5D18, OR5H15, OR5L1, OR5L2, OR5M10, OR5W2, OR6F1, OR6N1, OR6Y1, OR8H1, OR8K3, OR8K5, OR8U3, OR9A4, OSBPL2, OTOL1, OXR1, PABPC5, PAF1, PAGE3, PALS1, PCBP1, PCDH10, PCDH9, PCDHAC1, PCDHB5, PCDHGB1, PCLO, PDE3A, PDHA2, PDK4, PDZRN4, PEG3, PET117, PEX5L, PHACTR3, PI15, PKHD1L1, PKIB, PKP2, PLA1A, PLAU, PLCB4, PLD5, POM121L12, PON1, PON2, POU3F4, POU6F2, PPDPFL, PPFIA1, PPFIA2, PPM1L, PPP1R17, PPP1R9A, PPP6R3, PRAME, PRDM8, PRKCI, PRKG2, PRLH, PRR16, PRR23B, PRR32, PSMC2, PTDSS1, PTF1A, PTGES2, PTGFR, PTPRD, QTRT2, RAD21, RAD51C, RALYL, RBFOX1, RBL1, RBP2, RCC1, RDH5, REG1A, REG1B, REG3A, REG3G, RGS18, RGS7, RIMS1, RIMS2, RNASE4, RNF121, RNPC3, RPL10L, RPS29, RRM2B, RSPO2, RSRC1, RTRAF, RUNX1T1, RUVBL1, SAMD3, SAP30, SCGB1C1, SDC2, SELP, SEMA3A, SEMA3D, SEMA3E, SENP2, SENP5, SENP6, SERPINI2, SFRP4, SGCD, SGCZ, SH3GL2, SH3GL3, SHANK2, SHMT1, SI, SLC13A1, SLC16A7, SLC28A3, SLC30A8, SLC35E2B, SLC39A12, SLC51A, SLC5A9, SLC8A1, SLCO1A2, SLCO1B3, SLITRK2, SLITRK3, SLITRK5, SNRPN, SNTB1, SNTG1, SORCS1, SOX5, SPACA3, SPAG17, SPART, SPEF2, SPINK5, SPRR2B, SPTLC3, ST6GAL1, STEAP4, STMN2, SYBU, SYCP2, SYNE1, SYT1, TAC1, TAS2R1, TAS2R50, TBC1D13, TBC1D30, TBX20, TBX22, TECRL, TENT5D, TGS1, THSD7A, TLE3, TMC1, TMEM132C, TMEM14C, TMEM202, TNFSF10, TNIK, TPCN2, TPO, TPRX1, TRAM1L1, TRAT1, TRDN, TRIM37, TRIM41, TRIM42, TRIM58, TRIQK, TRMT10C, TRPC1, TRPS1, TRPV2, TTC14, TTC6, TTR, UBE2L3, UBXN1, UGT3A1, UMOD, UNC13B, UNC13C, UNC5C, UNC5D, UNC93A, URAD, UTS2B, VCPIP1, VEPH1, VN1R4, VPS13B, VPS50, VSIG10, WBP4, WDR17, WDR49, WDR74, XIRP2, ZBBX, ZBTB20, ZBTB38, ZC3H11A, ZEB2, ZFHX4, ZFP69, ZFPM2, ZIC1, ZIC4, ZNF148, ZNF257, ZNF280B, ZNF329, ZNF385B, ZNF429, ZNF43, ZNF451, ZNF492, ZNF493, ZNF536, ZNF551, ZNF567, ZNF667, ZNF671, ZNF679, ZNF682, ZNF695, ZNF777, ZNF804B, ZNF83, ZNF844, ZNF91, ZRANB3, ZSCAN5B, ZSCAN5C

Column: 41422_2020_333_MOESM20_ESM.xlsx-ST15-Unnamed_22
Caption: frequently mutated than expected (FDR < 0.05, Fig. 4c lower panel; Supplementary information, Table **S15**)  Supplementary information, Table S15
Genes (33): ABCB5, ADCY8, ADGRB3, BRF1, CDH10, CDH18, DGKB, ERVV-1, FIZ1, FMN2, KDM4E, KRTAP2-3, LMO3, LRFN5, MECOM, MME, NUDT4, PDE4DIP, PPFIA1, RALYL, RIMS2, RSPO2, RUNX1T1, SH2B1, SLITRK2, SOX5, SPATA16, SPRR2B, SYBU, TDG, TGIF1, WDR74, ZNF706

Column: 41422_2020_333_MOESM20_ESM.xlsx-ST15-Unnamed_23
Caption: frequently mutated than expected (FDR < 0.05, Fig. 4c lower panel; Supplementary information, Table **S15**)  Supplementary information, Table S15
Genes (34): ABCB5, ADCY8, ADGRB3, BRF1, CCDC39, CDH10, CDH18, DGKB, ERVV-1, FIZ1, FMN2, KDM4E, KRTAP2-3, LMO3, LRFN5, MECOM, MME, NUDT4, PDE4DIP, PPFIA1, RALYL, RIMS2, RSPO2, RUNX1T1, SH2B1, SLITRK2, SOX5, SPATA16, SPRR2B, SYBU, TDG, TGIF1, WDR74, ZNF706

Column: 41422_2020_333_MOESM20_ESM.xlsx-ST15-Unnamed_33
Caption: frequently mutated than expected (FDR < 0.05, Fig. 4c lower panel; Supplementary information, Table **S15**)  Supplementary information, Table S15
Genes (218): ADCY2, ADGRL3, AFF2, AFF3, AGMO, AJAP1, ANK1, ANO5, ARHGAP31, ATAD3B, ATP9B, BACH2, BLOC1S6, C6, C8orf34, CACNA1E, CADM2, CALN1, CAND2, CCDC102B, CCDC71L, CDH19, CDH4, CDIN1, CDK15, CENPA, CHRM3, CLSTN2, CLVS2, CNOT9, CNTNAP5, COL11A1, COX18, CRB1, CSMD1, CSMD3, CSNK2A1, CSRNP3, CTNNA3, DCX, DHX36, DPP10, DPPA3, DPPA4, DSG3, DTNA, DUSP22, ELAVL4, EPHA7, ERBB4, FAM78B, FASLG, FBXL7, FGF12, FOXP1, FUT9, G3BP2, GABRA2, GABRA4, GABRB2, GABRB3, GABRG1, GALNT13, GCSAML, GFRA1, GGCX, GIPC2, GPATCH2L, GPM6A, GPR12, GREM2, GRIK2, GRIN2B, GRM1, GSK3B, GTPBP10, HCN1, HGF, HMGCLL1, IFIH1, JAK2, KCNJ3, KCNV1, KISS1, KLHL1, KRT15, KRTAP10-6, KRTAP3-3, L3MBTL4, LAMP5, LANCL1, LATS2, LILRB3, LPP, LRP1B, LRTM3, LTO1, MACROD2, MARCHF6, MASP1, MDGA2, MDM4, MINAR2, MME, MMP16, MYADM, NADK, NCAM2, NECAB1, NEGR1, NKAIN2, NLGN1, NOVA1, NPAP1, NR4A2, NRK, NRXN1, NTRK3, NUFIP2, OR13C8, OR2C3, OR5F1, PCDH10, PCDH15, PCDH17, PCDH7, PCLO, PCOLCE, PCYT1A, PDCD10, PDE1C, PDE3A, PDK4, PGR, PLAG1, PLCXD3, PLD5, PLXNA4, PMP2, PPM1L, PPP1R3A, PPP1R9A, PRR23A, PRSS12, PSIP1, PTGER3, PXDN, RALYL, RASL11A, RBAK, REL, RGS7, RNF121, RORB, RUNX1T1, SAMD12, SATB2, SEC62, SEMA3E, SEMA5A, SHANK2, SHISA9, SI, SLC13A1, SLC35E2B, SLC6A19, SLC8A1, SLCO4C1, SLITRK3, SLITRK4, SOX11, SOX5, SPATA17, SPINT3, SPTA1, ST18, ST6GALNAC3, ST6GALNAC5, STEAP4, STK17A, STPG2, STYK1, SVIP, TAFA2, TBCK, TCF12, TM4SF1, TMEM132C, TMEM212, TP63, TPRG1, TRIM58, TRMT10C, TRPS1, UNC5D, USP13, VGLL3, VMP1, VSTM2A, VWC2, XKR4, ZEB2, ZIC1, ZIC4, ZNF257, ZNF43, ZNF471, ZNF521, ZNF555, ZNF585A, ZNF585B, ZNF677, ZNF695, ZNF701, ZNF726, ZNF790, ZNF793, ZSWIM1

Column: 41422_2020_333_MOESM20_ESM.xlsx-ST15-Unnamed_34
Caption: frequently mutated than expected (FDR < 0.05, Fig. 4c lower panel; Supplementary information, Table **S15**)  Supplementary information, Table S15
Genes (221): ADCY2, ADGRL3, AFF2, AFF3, AGMO, AJAP1, ANK1, ANO5, ARHGAP31, ATAD3B, ATP9B, BACH2, BLOC1S6, C6, C8orf34, CACNA1E, CADM2, CALN1, CAND2, CCDC102B, CCDC71L, CCL5, CDH19, CDH4, CDIN1, CDK15, CENPA, CHRM3, CLSTN2, CLVS2, CNOT9, CNTNAP5, COL11A1, COX18, CRB1, CSMD1, CSMD3, CSNK2A1, CSRNP3, CTNNA3, DCX, DHX36, DPP10, DPPA3, DPPA4, DSG3, DTNA, DUSP22, ELAVL4, EPHA7, ERBB4, FAM78B, FASLG, FBXL7, FGF12, FOXP1, FUT9, G3BP2, GABRA2, GABRA4, GABRB2, GABRB3, GABRG1, GALNT13, GCSAML, GFRA1, GGCX, GIPC2, GPATCH2L, GPM6A, GPR12, GREM2, GRIK2, GRIN2B, GRM1, GSK3B, GTPBP10, H2AC8, H4C13, HCN1, HGF, HMGCLL1, IFIH1, JAK2, KCNJ3, KCNV1, KISS1, KLHL1, KRT15, KRTAP10-6, KRTAP3-3, L3MBTL4, LAMP5, LANCL1, LATS2, LHX1, LILRB3, LPP, LRP1B, LRTM3, LTO1, MACROD2, MASP1, MDGA2, MDM4, MINAR2, MME, MMP16, MYADM, NADK, NCAM2, NECAB1, NEGR1, NKAIN2, NLGN1, NOVA1, NPAP1, NR4A2, NRK, NRXN1, NTRK3, NUFIP2, OR13C8, OR2C3, OR5F1, PCDH10, PCDH15, PCDH17, PCDH7, PCLO, PCOLCE, PCYT1A, PDCD10, PDE1C, PDE3A, PDK4, PGR, PLAG1, PLCXD3, PLD5, PLXNA4, PMP2, PPM1L, PPP1R3A, PPP1R9A, PRR23A, PRSS12, PSIP1, PTGER3, PXDN, RALYL, RASL11A, RBAK, REL, RGS7, RNF121, RORB, RUNX1T1, SAMD12, SATB2, SEC62, SEMA3E, SEMA5A, SHANK2, SHISA9, SI, SLC13A1, SLC35E2B, SLC6A19, SLC8A1, SLCO4C1, SLITRK3, SLITRK4, SOX11, SOX5, SPATA17, SPINT3, SPTA1, ST18, ST6GALNAC3, ST6GALNAC5, STEAP4, STK17A, STPG2, STYK1, SVIP, TAFA2, TBCK, TCF12, TM4SF1, TMEM132C, TMEM212, TP63, TPRG1, TRIM58, TRMT10C, TRPS1, UNC5D, USP13, VGLL3, VMP1, VSTM2A, VWC2, XKR4, ZEB2, ZIC1, ZIC4, ZNF257, ZNF43, ZNF471, ZNF521, ZNF555, ZNF585A, ZNF585B, ZNF677, ZNF695, ZNF701, ZNF726, ZNF790, ZNF793, ZSWIM1
